Paper: PMC13746241
Gene lists read by software from the paper's tables and supplementary files (Rummagene). Names were converted to human gene symbols, whatever the organism studied; row order is not kept.

Column: Table1.docx-0-Abbreviation_or_symbol
Genes (59): ACTA2 APC ATF3 BATF3 BRAF C1QC CCL2 CCL4 CCR7 CD14 CD163 CD274 CD2AP CD4 CD40 CD80 CD86 CD8A CLEC2D COL1A1 COL1A2 COL3A1 CTLA4 CXCL10 CXCL12 CXCL13 CXCL5 CXCL8 DCX DGAT2L6 FAP FN1 FUS GPR4 GZMB HR IL11 ITGAE KAT2B KDR KLRB1 KRAS LAIR1 LAMP3 LOXL2 MGMT MID1 MMRN1 SAA1 SETD2 SIL1 SMAD3 SOAT1 SPP1 TNFSF14 TREM2 VEGFA WNT11 ZHX2
